Paper: PMC2733093
Source: Rummagene, which extracts columns of genes from supplementary tables. Genes are given as human symbols even where the study used another organism, and not in the table's order.

Column: grsb-2008-113.nxml--Gene_Symbols
Caption: MCM3, MCM4, MCM5, MCM6 and ORC1, were found to be down-regulated by butyrate treatment (**Table 3**)  Butyrate-induced gene expression change in MDBK cells, validated by RT-PCRCDC2CDKN1A (p21)MCM6ORC1LORC3L
Genes (5): ACTB CDKN1A MCM6 ORC1 ORC3

Column: grsb-2008-113.nxml--Hugo_gene_symbol
Genes (6): MCM2 MCM3 MCM4 MCM5 MCM6 ORC1
